Gene lists read by software from the paper's tables and supplementary files (Rummagene). Names were converted to human gene symbols, whatever the organism studied; row order is not kept.

Genes (30): RPS3A DHX9 KRT1 RPL7 RPS4X DDX5 MYH9 IQGAP1 USP11 KRT2 RPS3 DDX1 MYO1C RPL3 RPL4 TOP1 HNRNPM RPS2 TMPO RBMX RPS11 MYO18A DDX3X RPL6 NSUN2 HNRNPU RPL7A NUCLEOLIN PARP1 KRT10
Column: 12964_2024_1926_MOESM1_ESM.docx-1-Gene_Name

Paper: PMC11572171
